Gene lists read by software from the paper's tables and supplementary files (Rummagene). Names were converted to human gene symbols, whatever the organism studied; row order is not kept.

Genes (68): AKAP17A, AKTIP, ALKBH5, APBB3, ARF4, ARHGEF19, ASB3, ATG101, ATL2, ATP5MC1, ATP6V0A2, BRPF1, CACNB3, CADPS2, CELSR3, CNOT9, COG6, COQ10B, CRIPT, CYB561D2, CYP27B1, DNAJC12, EAF2, FBXO33, GLRX5, GNL3, GPT2, GSDMB, HERPUD1, HSPA5, ICAM3, IMMP2L, INHBE, IRAK3, ISL2, KCNK1, KCNK12, LPCAT3, MRPL55, NPRL2, NXT1, PARD6A, PDGFRL, PHF5A, PLEKHF1, PLPP6, POLE3, RAB24, RAB33A, RINT1, RMDN3, SELENOK, SELENOS, SEMA3B, SERP1, SHQ1, SLC52A1, SRP54, TBC1D15, TBC1D24, TFB2M, TGDS, TIMM21, UCHL5, WDR20, ZFP37, ZNF10, ZNF275
Column: OXIMED2013-454328.nxml--Gene_symbol
Caption: in response to γ-tocotrienol treatment in senescent HDFs compared to untreated control senescent HDFs (**Table 3**)  Selected significant biological processes that were modulated in senescent HDFs after γ-tocotrienol treatment for 24 hDescriptionIRAK3SelsHSPA5HERPUD1DNAJB9SERP1C18orf55ARF4RINT1NXT1CADPS2COG6GLRX5

Genes (12): ARF4, CADPS2, COG6, DNAJB9, GLRX5, HERPUD1, HSPA5, IRAK3, NXT1, RINT1, SERP1, TIMM21
Column: OXIMED2013-454328.nxml--Unnamed_2

Genes (36): AKTIP, ARF4, ATL2, ATP5MC1, ATP6V0A2, BRPF1, CACNB3, CADPS2, CNOT9, COG6, CYP27B1, EAF2, GLRX5, GSDMB, HSPA5, ICAM3, IRAK3, KCNK1, KCNK12, NPRL2, NXT1, PARD6A, PLEKHF1, PLPP6, RAB24, RAB33A, RINT1, RMDN3, SELENOK, SELENOS, SERP1, SHQ1, SLC52A1, TIMM21, ZFP37, ZNF10
Column: OXIMED2013-454328.pdf-4-Gene_symbol

Genes (29): AKAP17A, ALKBH5, APBB3, ARHGEF19, ASB3, ATG101, CELSR3, COQ10B, CRIPT, CYB561D2, DNAJC12, GNL3, GPT2, HERPUD1, INHBE, ISL2, LPCAT3, MRPL55, PDGFRL, PHF5A, POLE3, SEMA3B, SRP54, TBC1D15, TBC1D24, TFB2M, TGDS, WDR20, ZNF275
Column: OXIMED2013-454328.pdf-5-Gene_symbol

Paper: PMC3619550
